Paper: PMC4884355
Gene lists read by software from the paper's tables and supplementary files (Rummagene). Names were converted to human gene symbols, whatever the organism studied; row order is not kept.

Column: 12864_2016_2747_MOESM1_ESM.xls-STable3-Unnamed_9
Genes (1293): ACSL4, TNR, CENPA, SYNE2, PRKAR2B, MAGOHB, EPS8L1, HOXA13, PDLIM7, TUBB6, SYNPO, TMEM176A, FGD6, FANCB, PDE4D, CLDN4, RFC4, KRTAP3-3, LYAR, GTPBP2, SYNDIG1, CDKN2D, KIF15, IFRD1, DLGAP5, INSYN2B, MMP3, CEP128, CEP57, CABYR, POC5, KBTBD3, SIX2, WDR33, DTYMK, CCNG2, ARHGAP31, ENAH, CPAP, AP1S3, GPSM2, CRACDL, DAPK2, YOD1, NR4A3, POLE2, MLPH, CCDC191, SCX, RSBN1, GBP5, IL20RA, FABP3, C9orf43, DDIAS, RPL39L, RPL27A, SASS6, PRR11, PTGER3, SEPTIN3, BCL2A1, ITGA2, METTL1, EXPH5, NR4A2, STARD8, STARD13, SPHK1, ADGRB1, SERTAD4, ESPL1, HIRIP3, SPC25, IQGAP3, DGKI, CENPI, VSIR, PTN, HEYL, ZNF100, LIG1, ZNF701, DENND2C, CTSV, SLC16A3, TRERF1, ZNF442, CORO2A, FBLL1, KDM7A, EYA4, CDCA5, TNFSF9, FOXM1, DNMT3B, SHC2, EBF4, MTRFR, RTN3, FZD5, GKAP1, CCNF, CDH4, RBFOX2, TSGA10, H4C12, SDF2L1, LHX2, UHRF1, MMS22L, PDE4B, LXN, ARHGAP19, ZBTB5, DNAAF19, WDR62, MAP7D3, KIF20B, MNS1, ABCA8, TUBA1B, SPRR2D, HK2, BUB1, BORCS5, INPP5D, CDH15, BHLHE40, TIMP3, CEP295, SP4, MASTL, LSM8, CCDC181, NUP98, LDHD, ADAM12, ULBP1, KIF20A, DCLRE1A, PKN3, NOP16, MICAL3, FBXO34, PRIM1, CIMIP6, ARMC8, G2E3, POLA1, POLD1, F8A2, ABCB4, SERPINE1, EDNRA, EBF3, ASPHD1, IL6, ASF1B, E2F2, SMC1A, ZNF669, TGFBI, CCL26, PIGZ, PHB1, LRIG3, FAM90A1, CCDC69, RSKR, PASK, PTGER2, ULBP2, NECAB2, BLM, SYBU, DGAT2, FAM117B, NUAK2, PTGER4, TUBA1C, ZRANB3, UBAP2, FBLIM1, DYRK2, PDK1, ARL6IP6, CP, RPS6KA5, MAD2L1, BRCA2, LCE1C, CA9, MID1, RIPOR2, SRRM3, CNTRL, H2AC20, DACT3, SLC43A2, ARVCF, DLL1, RAD54B, TTF2, FNDC10, WNT11, CREBBP, TAS1R1, HJURP, NSD2, RSAD2, SLC16A6, MICOS10, HSD17B2, LMNB1, AP4S1, PCOLCE2, GCNT2, IVL, H2AZ1, C1orf21, PSMD13, PTGDS, LRR1, SORBS2, BAZ2B, ZMYND8, PTPRE, CEP135, TMEM121B, ARHGDIB, E2F7, MYL3, TOP2A, ARL4A, CEBPA, PRELID3A, PNO1, PRDM8, CDCA2, PARP2, PRDM6, DNMT1, CXCL3, FOS, MBD1, CRYGS, RAD54L, STK32C, KIF18A, ALPK1, PFKFB4, TCAF2, MELK, DOK3, SLC24A3, RMI2, KIFC1, POLQ, H3C2, FIRRM, PHF19, SLC26A11, ARRDC4, OSBPL6, AQP9, RGCC, EGR2, NOD1, KCNQ4, ZNF671, THBS1, DONSON, SKA2, TUBB, KIF23, ENKUR, SACS, FANCI, MRE11, TMSB15A, DIO3, GPR19, ANP32E, FBXO5, GALNT15, CDK5RAP2, FGF7, TRANK1, MXD3, TNFSF4, SCUBE2, WTIP, GJA1, LIN9, HGF, ZNF184, SPRR2A, FAM20B, HERPUD1, ZNF699, CEP72, CEP43, EXOC7, PTH1R, BGN, AK2, IL6R, CDKN3, SCARA5, CYP1B1, DSCC1, TK1, GPBP1L1, CDKN1B, PPFIA4, EZH2, ADAM19, NUDT1, PTPRD, SAMD13, ZKSCAN7, H4C11, EFCAB11, NCAPD3, CXCL6, ZWINT, RINL, LMF1, MBOAT1, CCDC15, UBE2S, ELOVL7, ZFC3H1, HCFC2, ZNF878, C5, AURKB, EFNB3, PLAC1, FZD8, LDHA, FAM24B, NKD2, CHAF1B, GPSM1, ORC6, RNF144A, H3C12, C18orf54, KIF11, BARD1, BRD8, OLFM4, TMEM71, PCNA, SHC3, RARRES2, C1orf115, ALDOC, MAP6, DLX1, TCF19, FAM111B, OTUD6B, CDC27, ADHFE1, CDC6, MXD1, H4C9, TRIM59, FRZB, RAD51AP1, PHF21A, FNDC11, FRS3, NAIP, CAVIN2, PSMC3IP, MCM5, FEN1, DLX2, ZNF571, PRC1, GPM6B, GTSE1, MAP3K8, BRME1, MAPT, SIGLEC16, A2M, GEN1, POLD3, HAS1, GLDN, GINS3, DUSP3, PTGS2, TUBB2A, AGFG2, THSD1, CENPQ, RIPPLY2, IL17D, IL23A, CHEK2, ZSWIM4, POLH, SEC14L2, EZR, HES1, APLN, NKAIN1, CACNG7, TDP1, TTK, ARHGEF39, EDNRB, ATL2, FAM78B, H2AC13, SS18, CRELD2, OASL, SAXO6, SHMT1, MYZAP, OBSCN, CEMIP, RASSF4, CKS2, FZR1, THBD, AFG2A, CENPK, FLYWCH1, NUSAP1, FGF11, BIRC5, GREM1, PITPNC1, MMP9, RUBCNL, MCM4, FLRT3, WDHD1, TUBB8, MARCHF4, PEX6, COXFA4L2, PIM1, PCDH9, SKA3, H1-4, IL21R, TPX2, CDCA4, ZWILCH, GLRX, UBQLNL, HS3ST3B1, RRM2, KLHL28, TMEM119, FAM111A, RCCD1, CEP55, EMC9, DENND3, ATP23, IGFLR1, HMOX1, HMMR, CCDC184, ADRA2C, TNRC6C, MCM7, CDC42EP3, UBN2, CENPE, PTPRJ, CENPU, LYPD6, PCLAF, POGLUT3, CCSAP, FUT1, HROB, ESYT3, SRGAP2C, TMEM106C, MSRB2, MCOLN2, SCLT1, KCTD9, FANCG, C12orf75, GPAT2, KIF24, NGEF, LAMA3, IL1RN, TSC22D3, CYP26B1, PIMREG, CDC42, CFLAR, ADGRG1, SOX6, GPRASP1, ZNF530, NR6A1, CCNB1, SNAI1, AP3B2, ANKRD36, H3C7, RTN4RL1, CIT, MEDAG, ITGB3BP, ORC1, CCP110, IFI27, RAD18, ANKRD2, CHAC1, CRELD1, PTTG1, BCL2L12, KMT5C, PSAT1, HOXB13, TRMT2A, ARL6IP1, RTN4R, SYT7, H4C5, CAPS2, H3C4, ATOSA, RRP12, SCN8A, STX19, CXCL10, ZNF248, SCAI, FIGN, FAM76B, KDM6B, NCAPG2, COL23A1, CSF2, ZC3H4, ZNF823, CD70, C4orf46, TMEM88, WDR76, PITPNM2, STK17B, CEP152, LRRCC1, KIF2C, TMOD1, MIS18BP1, MCAM, PDE8B, CSF3, HNRNPLL, SGO2, RAD21, UCN2, SKIL, KCNK6, RBM19, HBEGF, WNT5B, H4C15, TIAM2, B3GNT4, OTUD1, TROAP, HYLS1, CCNE2, FBXO43, IDH2, IFITM10, CES1, FRMD3, MYLK2, ANKRD36B, ZNF572, DIRAS1, PGM1, LMO7, SLC25A40, SURF6, TCP11, ALG10B, FGF5, TUBE1, HAUS3, NTNG2, CDC20, ZNF75A, BCL2L11, TONSL, C5orf34, L3MBTL3, OAS1, FAM209A, TUG1, ADRB2, PRIM2, HPDL, MX1, E2F1, POC1A, RACGAP1, NOG, UBE2T, PLCB2, GINS4, ASPM, HSPB3, CRISPLD2, BCCIP, FAM78A, IL1B, PODXL, FAAP24, H4C8, CKS1B, DCLRE1B, FOXQ1, RHOB, RIBC2, DSN1, PCNT, ZFTRAF1, AURKA, MTFR2, RAMP1, H1-1, NMNAT2, GOLGA8O, MARCKSL1, KNTC1, KNL1, PIF1, TRIM36, APCDD1L, SLF2, CD40, MDM2, PLXDC2, TRIP13, SMOC1, NAV2, TM4SF1, PABIR2, CENPL, NCAPD2, KCNS2, GDF1, ZBTB26, LCORL, FAM161A, ZNF10, NDP, PDK4, DPP8, MYBL1, SLC2A3, DDIT3, CREM, CCDC77, ARHGEF4, MACF1, PDLIM4, SLC25A19, IGFBP3, HMGB3, CCNO, APOLD1, TMEFF2, NDE1, CCDC28A, SLC7A2, KLF6, NDC80, NCAPH2, PABPC5, NCAPH, STAG3, H1-5, EFNB2, IL33R, CEP76, MGP, PELI1, TMEM176B, TBC1D31, SRGAP2B, EPOP, LRRC37A3, IFI44, FAT4, CDK19, VAPA, DCK, SYCE2, GPX3, EPGN, ZNF19, ANGPTL5, ADAMTS4, TNC, H4C4, COL1A1, ZNF775, FANCC, PBK, TEDC2, TRA2B, BDH1, CCNA2, NPR3, PCSK1, ACVR2B, LRFN1, TBX2, APBB1IP, FKBP10, CENPM, BTG2, DMBT1, CDCA3, ZNF547, SLC5A3, SLC7A8, FAAP20, PITPNM3, ERCC6L, CRLF1, PSIP1, PCGF3, CENPP, NEXN, WEE1, CAMP, COL4A1, CFAP119, INHBB, MZT1, HAUS8, CCDC88A, UTS2B, MPHOSPH9, H4C2, KIAA0586, TMEM106A, LRRC73, RDX, PTP4A3, ACP5, ZNF469, EPB41L4A, ZNF441, STIL, NCAPG, BBC3, NEURL1B, ZNF615, DEPDC1B, ARHGAP11A, C14orf132, H2AX, NACC2, RMI1, H2AC16, CNIH3, DIAPH3, BIRC3, ZNF738, FKBP4, KLF2, SPC24, HOMER1, PTTG2, GRID1, RASIP1, PLK1, STAT4, DTNBP1, MMACHC, ASPNAT, RASGRP2, TMEM100, GLDC, CSGALNACT1, CMTM4, CKAP2, TAS2R45, FOXD4, CFAP97, RASL11A, HELLS, CEP70, TCF7, LKAAEAR1, PSRC1, UTP23, BMP2, GINS2, SLC45A3, BUB1B, NUF2, ANGPTL4, NTRK2, CNGA3, SLC10A3, PBX1, HOXA3, EGR3, SDHAF1, ARHGAP11B, CLMN, DNER, RGS5, GCNT1, CHST11, IGF2BP1, DMKN, ID1, PRR29, AMT, RUMY4, BRCA1, FAM174B, NELL2, MAT2A, ZSWIM5, DBF4, GINS1, JAK3, H4C6, ECT2, ZNF148, CREBRF, TIMELESS, AK4, SPIN4, TRIM11, ZNF468, ATOH8, ANLN, IL24, ZYX, PIK3IP1, ABHD17C, NLGN1, DNAJC9, BORA, NRG2, HASPIN, ID2, PRRC1, P2RX5, OIP5, SAPCD2, IFI6, H2BW2, TYMS, TAC1, EXO1, AUNIP, H2BC26, DPYSL4, MYNN, CENPO, MIS18A, LY6D, SMN1, MXD4, INCENP, ADSS1, PPM1D, PLIN2, IFIT5, SUV39H1, ABCC3, CEP78, TEDC1, ZNF93, RTKN2, CARD9, CYP19A1, BLNK, AXIN2, SINHCAF, DEPP1, LCE2C, BRSK2, STMN1, CIART, MND1, IHO1, PORCN, ZNF844, GOLGA6L9, MYBL2, TRIM45, MSH5, CPZ, DIRAS3, MICB, RECQL4, TRIM66, ARHGEF26, TIAL1, MXRA8, UTP15, EEF1A2, DHFR, TMEM200B, PKMYT1, FAM43B, HAS2, LRRC75A, DIDO1, MYRIP, KCNE4, ZFHX4, CHAF1A, ATP2A3, ZEB1, KDM4D, NR4A1, SSTR1, DDR1, ATAD2, CHTF18, DDIT4, RARG, SHB, FILIP1L, H4C1, SHISA9, AKAP8L, PYCR3, IQCC, ESCO2, SMAD9, TSPYL4, PLK4, KRABD1, LIN54, TENM2, CD244, H1-3, ZNF407, KATNAL1, SSX2IP, AKAP12, CDC45, FANCA, C16orf95, SPAG5, FRY, B4GALNT1, SGO1, IL11, POLA2, TLX2, SMC2, ADAMDEC1, DKK1, MATK, HMGN2, RAD51, MCM2, PDE10A, FSTL3, CCDC34, PCDHB11, TPM1, NOTCH3, KNSTRN, NEDD1, NRGN, CDK2, EEF1AKMT2, SHISA3, WDR3, ZNF75D, KCTD4, HSPB7, SLC23A3, JPT1, CDKN2C, BEGAIN, MPP4, VRK1, PRL, AKAP19, SLC7A6, PMAIP1, COL5A3, NOD2, DAW1, DUSP2, STC1, MCM10, TACC3, TICRR, RRM1, H2BC11, CILP2, PPP2R3B, SOX9, IFIT1, HMGB1, TAGLN, CKAP5, ANAPC1, CENPW, MS4A7, GEM, KHDC4, ZNF850, LCA5, GAS2L3, EPOR, FAM20A, TSR1, KIF7, TGIF1, BCAS1, MAT2B, SOX8, HOXB8, NEMP1, H2AC17, CCDC18, AOC3, PAQR4, PUS10, SANBR, CRIP1, JADE1, USP1, MCMDC2, MSH2, SMC4, SCG5, REM1, CENPC, RPA3, RADX, DENND1C, CD248, SUN1, APOE, SMIM3, PYY, MCM8, NEK2, FHOD1, SMTN, RNASEH2A, CLEC2D, CENPH, TBX3, SLC20A2, SPANXC, ADAMTS6, CDK1, CA2, KIAA1328, KCNJ8, GMEB1, SLF1, APOBEC3B, RFC2, SLC6A15, PPARGC1B, SH2B2, EGR4, C11orf96, EME1, H3C10, SACK1D, C21orf58, DCP2, TCEANC2, DIS3L, BMP6, MTFP1, CCDC85C, CMYA5, SYPL2, IRX6, SESN2, ZNF550, KIF22, H4C13, SAPCD1, SOCS3, C1QTNF4, CALM3, UBE2C, UBALD2, RUMY1, MAP6D1, GAL, GGH, ARSI, PDLIM3, DTX2, ATG16L2, H4C16, ANKRA2, SLC40A1, CBX5, ZNF836, GJC1, PAK4, CEP192, FAM222A, CNTROB, GLYATL1, AGBL2, ID3, PALM, TGM2, HS1BP3, CXCL12, LRRC32, DYNC2I2, SOBP, CTDSPL2, CKAP2L, CDC7, SMAD6, REEP4, ACKR3, THAP10, CHST15, FANCM, KLF4, ZNF354B, CCL28, RBL1, KPNA3, ADGRD1, IL18R1, CHI3L1, PARPBP, PDIA4, RRP9, PGAP1, GPR179, ZNF853, JUNB, HMGB2, H3C15, PILRB, CENPN, LIF, SLC6A8, XRCC3, KIF4A, SPINK6, SPOCD1, ID4, NECTIN4, PTPRN, CDT1, TMEM150A, ZNF287, FGFR3, SLC2A1, KATNA1, C10orf67, CLIC6, CCNB2, IGFBP4, PPP1R14C, GLI1, KCNE5, PCDH7, RPL28, SLC7A11, SPTBN1, RFWD3, RNFT2, ZNF594, DLL4, HTR2A, CDC25C, TRNP1, FOXF2, RHEBL1, KIF14, CDC23, CENPF, CEP97, SHTN1, PDE4DIP, RFC5, TREM1, LAMC3, GMNN, FANCD2, POLR3H, RNF213, RFC3, HAUS5, FAM110A, ADAMTS10, TMSB15B, HEMK1, CEP57L1, CADM3, TIGD1, TMEM107, AFMID, MTBP, UPF3B, ZNF449, ERI2, DTL, INF2, LFNG, ZGRF1, HSPA5, WTAP, MT1F, NCAM1, AFDN, CEP44, C3orf52, SPA17, GSDMB, PMEPA1, VEGFA, DEPDC1, TP53INP1, GSTCD, DHX37, MAST4, PTHLH, CDCA8, SMIM7, L1CAM, MKI67, TMPO, H2AZ2, ADGRL2, YPEL2, NPAS1, GREM2, CLIC3, BEND3, TRMT5, TRAIP, AGPAT4, ASNS, PIGW, PPCS, PNLIPRP3, CAMKK1, KPNA2, GNG4, SHCBP1, CDCA7, GIT2, TDRD6, SKA1, SOX4, ABHD3, ZNF107, ODAD3, MCM9, NRG1, HAUS6, H4C3, CHSY3, CCDC6, HOXA2, SHISAL1

Column: 12864_2016_2747_MOESM1_ESM.xls-STable4-Gene_ID
Genes (1871): PMEPA1, SRSF7, CCDC77, C12orf75, RAD54L, CFLAR, LRRFIP2, DNAJB4, RPL27A, TM4SF1, TUBA1C, RIPPLY2, CENPN, ZNF572, MACF1, PFKFB4, MMP10, USP16, FBXL20, NR3C1, ABCB4, TAB2, IL7R, SMTN, COXFA4L2, IDH2, NEIL3, KLHL23, NUP37, ABCC3, ADSS1, NRG1, HSPA5, TEDC1, HSPB8, LRIG3, APOLD1, POM121, LDHD, ZNF521, ERI2, NSUN3, ZNF844, IFI44, DNMT3B, CHST11, LBR, PRIM2, SLC22A3, CTDSPL2, TAC1, TEDC2, PSMD11, ZSCAN5A, RGS5, ADAMTS1, C18orf54, JPT1, SLC24A3, CBX5, TMEM138, SSTR1, ID1, MED31, ANP32E, OIP5, MCM5, SPDL1, NCOA5, NUF2, CCNF, MCMDC2, RNF144A, DUSP3, CENPC, CHSY3, TREM1, ACYP1, KIFC1, STAT4, ZSWIM4, TNFSF9, CRACDL, RMI1, PUS10, AXIN2, PRR29, GDF1, STARD13, KATNAL1, STC2, CCDC6, KCNK6, CHAF1A, FIGN, GCLM, ZNF442, TACC3, LCMT2, NR4A3, SRGAP2B, MYBL2, BUB3, CA2, FIRRM, NACC2, CDH24, NECAB2, ZWINT, CNTROB, BEGAIN, MICOS10, RCCD1, NEURL1B, NR6A1, SASS6, E2F1, SLC25A40, CASP8AP2, GPSM1, ZNF850, SMC2, OSBPL6, LDHA, BIRC2, EXO1, C1GALT1, JRK, RPS25, IL18R1, LY6D, GADD45A, VRK1, G3BP1, DLGAP5, MTFR2, DKC1, BRD8, IFI6, KATNBL1, SLC45A3, FBXO31, FEM1B, SAMD13, PPP3CA, CEP57, CEP128, SLBP, LUC7L3, ALG10B, ADGRD1, FBXO43, NUP160, ABHD5, HNRNPUL1, BTG1, TUBB6, GON7, TUBD1, MAPT, H4C1, UBALD2, DMTF1, INSR, CKAP2L, FHOD1, KNSTRN, KANK2, RPA2, SIGLEC16, BMP2, SLC6A8, NUP98, IFRD1, CAVIN2, SAXO6, H1-5, ARMC1, SLC39A10, TOB2, SHISAL1, SRRM3, AGBL2, ENTREP3, ASPM, TUBB2A, ANGPTL5, PRC1, AMD1, PRRC1, PTPRJ, FGF7, CHAC1, CKS2, CENPA, CCK, AK2, PRDM8, VPS25, PSMG3, PCDH9, TLE3, HERPUD1, FGFR3, APOE, DDX39A, FZD8, DNAJC9, IFIT1, LRRC73, USP13, KCTD2, H4C16, CCNA2, MEPCE, STX19, ADAMDEC1, GNB1, SLC16A6, PHB1, CHEK2, ANTXR1, SELENON, E2F8, CABYR, ZNF441, CCNE2, FXR1, H3C15, TMEM88, DIS3L, VCAM1, FAT4, LRRC75A, KCNQ4, TNFSF4, LPP, SDC1, DMKN, IGF2BP1, SSX2IP, CHML, FANCL, GINS3, REEP1, HAUS8, GLDN, PEG10, USP6NL, GSDMB, STEAP1B, GATA2, STK17B, HAT1, SHISA9, GAS1, ARHGAP31, RPS6KA5, TMEM106C, RUMY1, FNDC10, LRRCC1, MGP, FBLL1, FANCI, BAG3, DCAF7, CDCA3, EYA4, UBE2T, VEGFA, ATP2A3, CEP57L1, JUNB, PLCXD1, BARD1, ADGRB1, ACP5, HSPA1L, DNAJB1, NFE2L2, CXCL14, KBTBD3, GAS6, H3C10, SLC43A2, PNN, KIF18A, CENPT, CD24, SOBP, RFC2, SLC25A36, FBXO11, RUMY4, ZRANB3, PPP6R3, SNAI1, CCDC34, ORC1, CDKN1B, FKBP1A, BCCIP, C3orf52, PPP1R10, HAUS3, TTC31, LYAR, TOMM70, ELOVL7, MYBL1, CRELD1, NMB, UTP23, KDM5B, YWHAH, SAPCD2, PNO1, CCNB2, ARHGAP8, BRD7, MCM6, ZNHIT2, ANKRD36B, TTC38, DIS3, RUMY2, HYOU1, RDX, MLPH, PHIP, LMNB2, KRTAP3-3, HROB, RSRC2, TGM2, CEP192, TREX1, THAP10, MLH3, FOXF2, FANCA, PSRC1, ARRDC4, RAD51, H3C12, WDHD1, HMG20B, STIL, DNER, APBB1IP, SRF, MSH5, NGEF, ZNF823, EGR2, MGAT2, H2AC16, FEN1, MARCKSL1, CEP295, SGO1, KRABD1, KIF18B, AP4S1, CIT, FAM90A1, PLIN3, SACS, KRT7, CD40, PARPBP, TSPYL4, DCLRE1A, LMNA, ZNF468, CEP44, NUCKS1, BUB1, CCP110, INSYN2B, GLRX, ODAD3, ARSI, TMEM176B, CEP152, NASP, PRELID3A, ZSWIM5, MBOAT1, FOXM1, MX1, SYNE2, RPGRIP1L, HSF2, PYY, MT1F, PANK2, SOCS3, USB1, GTPBP2, MYRIP, CDK7, RAD51AP1, H4C4, RRP12, MAP3K2, SH3BP4, PTN, CDH4, OTUD6B, TSC22D1, CLSPN, BLM, PDE4DIP, GPR179, H1-2, SCX, AKAP8L, EPB41L4A, RAB23, KIF7, FAM209A, NFIA, ZC3H4, FOS, JADE2, GDF15, VTA1, CCDC15, PILRB, SHB, DNAJC3, BPTF, CENPF, NEXN, ADRA2C, DONSON, RAD51C, CDH15, AURKA, CALM3, PDE4D, MYNN, KIF20B, TMPO, RHEB, TFAP2A, IGFLR1, CDC25A, ATG16L2, LENG8, SIX2, WSB1, RABGAP1, C14orf132, RIDA, GREM1, SKA3, DLL4, PSMC3IP, H3C7, ZFTRAF1, INF2, KAT2B, ESYT3, SRGAP2C, TP53INP1, RASGRP2, WTAP, ABCA7, INTS7, EMX2, TMEM119, OARD1, C9orf43, MCOLN2, BRME1, UBE2D3, PTGER2, ZYX, SS18, CADM3, PSEN1, STK32C, SAP30, ZNF354B, HAS2, PLAC1, POGLUT3, HSPA13, NCOA3, HNRNPLL, KATNA1, NEK2, ATOSA, ERN2, SERPINE1, PDLIM7, ATF7IP, PDE4B, L1CAM, PKMYT1, RECQL4, UNG, RBBP8, RADX, ZFHX4, KIF24, E2F5, STAG3, BLNK, GRID1, DIRAS3, AHI1, LMF1, H4C5, TNR, PCNT, MS4A7, H1-3, RAD51B, CTPS1, PPM1D, HEYL, ZNF550, H2BW2, SLC2A3, ABCA5, CCDC18, SLC26A11, ZWILCH, KRAS, MITF, DCP2, UTP15, TCF19, CRYBA1, NKTR, ZBTB26, PCED1A, BMP6, SSR3, CEP55, TRMT5, IVL, CXCL10, SMC3, SRSF6, ZMYND8, MEDAG, ENAH, SPRR2D, PTGS2, C10orf67, ATP6V1A, RBBP6, LHX2, RMI2, GOT1, ZNF100, EPGN, XPO1, CAMP, AP1S3, MATN2, SLC43A3, ITPR3, PPFIA4, PDIA4, TMCC1, IGFBP3, MELK, RAB27A, BBX, HOXA3, CIART, INCENP, ADRB2, EFCAB11, TUBA4A, LMNB1, MASTL, TYMS, PLK2, TTLL7, DCLRE1B, SMAD3, RNF113A, HDAC3, DSCC1, ADA, IDI2, KCNE4, RAN, NPAT, CLIC3, OPCML, DMBT1, AP3D1, ARHGDIB, WEE1, CDCA2, FOXQ1, ITGA2, GBP5, NSD2, USP1, ETV1, ADAMTS6, FNDC11, FGF5, BHLHE40, LRR1, ANGPTL4, PTPRD, GPM6B, TUBB4B, CCDC181, PRUNE2, EGR4, IQCC, NCAPD2, ZPBP, WDR62, BRIP1, PCGF3, ZNF836, GGH, TNFRSF10D, CDC16, TMEM200B, PITPNC1, ASPH, OTULINL, MAP6, LRRC32, TRANK1, SPANXC, SNUPN, PTH1R, SMAD9, RHOBTB3, C1orf115, PEX13, KCNJ8, MTCL1, HRAS, NLRP2, AUNIP, NDP, ING2, FZD5, EPOR, C5, DPP8, RUSC1, LFNG, RANGAP1, ERCC6L, RGS7, SAPCD1, GOLGA8O, BBS2, CENPW, H2BC26, SPINK6, CSH2, BTN3A2, H4C14, TBC1D31, BDH1, SLC5A3, RASIP1, KCTD4, RNPS1, VANGL1, CWC15, PBK, MRS2, SERPINB3, ITGB3BP, ACSL4, DHX37, CASP2, RUNX1, MICAL3, SRGAP2, COL7A1, H1-4, MIS18A, PCF11, SHC2, KLF6, SCLT1, CDC23, TRERF1, FAAP20, CCNB1, MTBP, CENPI, MCM4, H1-1, ABCC2, ADCY6, CFD, RARG, ZNF738, TCAF2, KIAA0586, DCTPP1, TMEM107, MAN1A2, FKBP10, MYCBP2, SCUBE2, PIF1, CENPH, CENPL, FAM174B, AFG2A, DLX1, ACVR2B, RRP9, SEPTIN3, SDF2L1, ADH4, ADAM12, GPBP1L1, PITPNM3, MPP4, HOXA13, H3C4, RRM2, ANKRA2, CENPM, CCSAP, IL6, SHC3, SLC24A1, C1orf21, UHRF1, MNT, SOX9, PDXP, TRA2A, FANCC, UCN2, ATAD2, POLQ, OBSCN, SRSF3, NKAIN1, EMC9, ASPNAT, HOMER1, PPARGC1B, ZNF878, ARHGAP11B, KLF2, SEC14L2, DHFR, INPP5D, SYPL2, SLC16A3, HBEGF, PER2, HYLS1, STAT1, PSIP1, NOD2, JADE1, TSKU, DBF4B, TUBB8, H4C6, GOLGA6L9, GAL, DR1, LRIF1, ARHGEF4, AQP9, CREBBP, NTNG2, RAD1, MDM2, ADHFE1, KEAP1, PCDH7, DLX2, JMJD1C, CDK2, DHX9, MNS1, CDC27, ALPK1, DNAJB9, LKAAEAR1, TROAP, FLYWCH1, SPA17, NCAPH2, A2M, TONSL, RFC5, PRMT3, H2AZ1, H2BC11, RBM5, RAD18, CNIH3, CREBZF, TMEFF2, SCAI, RIPOR2, TXNDC9, RRP1, ASNS, ZNF469, ZNF250, H2AX, AOC2, PIMREG, STAT5B, DTYMK, KLF9, ADAMTS4, HOXB4, LMO4, AFAP1, TFF3, VAPA, FANCD2, GAS2L1, COQ6, NELL2, CRLF1, SMARCD1, IL6R, NECTIN4, FAM20A, SURF6, PRPS2, TRIM59, CIP2A, STARD8, DEXI, ASXL1, GAS2L3, DNMT1, KIF11, LIMCH1, PTGDS, CKAP2, FAM78B, TOP2A, TRA2B, C6, ARHGEF26, TMOD1, CDC45, SMC1A, KIF20A, WDR3, KPNA2, MYO19, TMEM47, C4orf46, KNTC1, ILF2, CACNG7, CEP97, SYCE2, CRELD2, CPAP, TIMP1, CENPQ, EXOSC9, YEATS4, FAM117B, ANKRD46, CCDC90B, CCNO, LMF2, CDCA7L, MDC1, EVI2A, NAB1, CMYA5, NDC80, BEND3, EPOP, DDX11, TULP4, BBC3, SKA2, ABHD10, CTCF, GLE1, GCSH, CYP19A1, SRSF5, IL17D, SUPT16H, DST, CES1, OLR1, KCNE5, ZNF530, MAP7D3, CA9, PKNOX1, PTTG1, DEPDC1, MRPS18B, ZNF19, NAIP, INSM1, LCE2C, TPM1, NUP62, CIC, IDO1, WNT5B, CCDC28A, SHMT1, TMEM71, CDK19, CDCA5, TRIM36, BCL2L12, H4C2, RPL13A, QRICH1, G2E3, LARP7, FBXO34, MMP16, NPAS1, ADGRG6, DACT3, HAS1, PYCR3, RTN4R, IL21R, OSER1, TRMT1L, CP, RFC4, DMXL2, MET, GREM2, CXCL6, B4GALNT1, CEP350, TOMM34, ZEB1, MID1, SFPQ, SUV39H1, MBNL2, H2AZ2, CYB5R2, SOX4, RBM8A, CDC7, ESCO2, ZKSCAN7, C11orf96, LAMC3, CRISPLD2, ARHGAP19, CASP3, GPX3, SLF1, CDKN3, KIF15, BAZ2B, NR2F1, ZNF571, TRIM66, CHTF18, DHX8, RARRES2, ZNF248, MMACHC, DEPP1, MATK, NNMT, ARGLU1, PWP1, RBM19, TUBGCP3, UPF3B, TUBB, GLI1, ITGB3, CEP72, HCFC2, AGPAT3, ZGRF1, TK1, ZNFX1, SEPHS1, THBS1, EXPH5, HGF, CKAP5, TMEM176A, MORF4L2, MCAM, H3C2, NR1D1, KIF5B, IVNS1ABP, DNA2, CDC42EP4, TENM2, TNPO2, NTRK2, ZNF853, ZNF75D, MTHFD1, L3MBTL3, SYNPO, NT5DC1, SLC44A2, PLCB2, IFT25, CDT1, ANKRD36, CXCL3, RTN3, PPP2CA, GKAP1, ZC3HC1, ZNF414, HIRIP3, PTGER3, GMNN, SMOC1, ARL4A, PAK4, DDIT4, CTR9, CYP1B1, FUT1, LRRC17, DBF4, CYTH2, IFIT5, PBX1, MZF1, E2F2, MCM10, GGA3, H2BC21, ATP23, CDCA8, TSGA10, CFAP119, CARD9, SHC1, HSPA8, HMGN2, CNOT10, APOBEC3B, CFAP97, FYN, EIF4E, PTGER4, H4C11, TGFBI, TSC22D3, HPDL, ZNF207, CLEC2D, EEF1A2, SMAD6, INPP5K, HES1, PDLIM3, MSH2, ROCK1, DYRK2, GPR19, ZNF93, FRY, CENPO, ZBTB5, GJA1, CCL26, NRG2, TXNRD1, AGFG2, ZNF449, NUDT1, PAQR4, EPS8L1, DGKI, ADGRG1, KDM4D, BCL2A1, TBX2, ZMYM1, ID4, SUN1, TICRR, AK4, CTSV, NIPBL, HMGB2, ABCA8, ZNF669, LIN54, SCN8A, MICB, CENPP, UBN2, RNASEH2A, AMACR, TRIM11, APEX2, GLYATL1, PIM1, SNRNP25, NUDT4, PTPRN, IL11, STC1, GOLGA8A, SGO2, CDC42, RHEBL1, VSIR, P2RX5, WNT11, PALM, MUC1, CENPE, EBI3, RPL28, SPC24, FZR1, ENKUR, CREBRF, IL1RN, H4C15, MAP3K6, CD70, GCNT1, CORO2A, RSKR, TRMT2A, HAUS6, EXOC7, OLFML2B, DENND2C, RTN4RL1, INHBB, ME3, SH2B2, KIF14, TOP1, ARL6IP6, NR4A2, THRAP3, ESPL1, CCL28, ZRANB2, MAPK13, GINS2, TMSB15B, CHI3L1, NEDD9, PIK3IP1, PRKAR1A, RTKN2, PCSK1, SV2B, SPOCD1, BORA, LIG1, MSH6, MC4R, H2AC6, POLD1, KRT19, PDGFA, MAT2A, LYPD6, ZCCHC10, BCL2L11, ATAD5, RNFT2, SLC40A1, CAPN7, DNAJC6, UBQLN2, IFT74, ULBP1, HLA-DRA, CDCA4, POC5, NFYB, NCS1, PRIM1, HJURP, AGPAT4, PCDHB11, UBR7, TIMELESS, SLC38A2, EFNB3, FBXO5, WTIP, PAK1IP1, CCND1, IL33R, PABIR2, IFI27, SORBS2, SMIM3, CCDC184, NUSAP1, GABBR2, DTX2, HELLS, BRD4, SESN2, APCDD1L, SHTN1, LIN9, IMPA2, DENND3, IHO1, PDLIM4, COL5A3, GSE1, LMO7, MAGOHB, KIAA1328, ANKRD2, HASPIN, AP3M2, CADM1, H4C9, CDKN2D, HPS4, TOP3A, PPP1R14C, RPL39L, CMTM4, SP1, CCDC191, SGK1, RASSF4, MCM8, FRZB, SCARA5, TDP1, PDE8B, TNC, ANLN, E2F7, LARP1, PTMS, TGFBR3, DCK, SANBR, MAT2B, GCLC, LRFN1, H2AC13, EFNB2, DSN1, MXD4, DDIT3, FAM110A, ZNF10, ZFC3H1, FAF1, CEP63, ASCC2, FGD6, TCF7, TTF2, DDIAS, CTSD, CAPS2, FAM24B, HK2, MRPS16, PPP1R2, BRSK2, MEGF9, YOD1, PTHLH, IGFBP4, CBX3, ANAPC1, CRYGS, AOC3, DSP, CNNM3, BCAS1, CDC42EP3, CEP43, SPRR2A, DIRAS1, KPNB1, CNTRL, NCAPD3, SLC17A2, PRKD1, TRIM45, BORCS5, SACK1D, PHF19, CYTH3, ZNF75A, ZNF287, AKIRIN2, C4B, DUSP2, LCA5, FANCM, DDR1, MAP6D1, ADAMTS10, HIF1A, PLAU, LCORL, RHOB, MRPL19, FADD, PMAIP1, MYRFL, UBE2C, FABP3, ASF1B, GINS1, EZH2, MXD3, HMGCR, FAM161A, MAST4, MMS22L, SLC20A2, MMP3, ATOH8, HOXB8, LCE1C, RIBC2, SINHCAF, CNIH4, PDE10A, HORMAD1, DNAJC13, TCEANC2, OSGIN2, RAD21, SPIN4, CENPK, FILIP1L, MRPS2, KDM6B, TMEM150A, BUB1B, HTR2A, CEP70, FAM20B, BIRC5, TPX2, GLI3, CDKN2C, MARCHF4, RFC3, MKI67, KCTD9, GSTCD, NLGN1, OLFM4, H2AC17, PRDM6, CRK, SH3GL2, CNN2, FLRT3, SNN, ARHGEF39, TENM3, PDK1, NOD1, H2AC20, MEIKIN, HMGB3, HMGB1, DLL1, UACA, PTPRE, FANCG, C21orf58, CPLANE1, H2AC25, MRI1, MND1, POLR3H, MCM3, EFHC1, CSF2, RNF126, FAM78A, CDK20, MYL3, GALNT15, VPS72, BCLAF1, HS3ST3B1, AMT, EFCAB7, AFDN, ZNF107, PHF21A, CDC42EP1, DPYSL4, PTGFR, KIF4A, INSIG2, CSF3, NDC1, PTP4A3, AKAP12, FABP1, POGLUT2, CDK1, KIF22, SMN1, SPHK1, RFWD3, CEP78, TMEM132A, ELP3, LIF, ASPHD1, SCG5, KDM4A, BTG2, CCNE1, FAM111B, CPZ, HOXA2, BIRC3, MCM9, SDHAF1, PGAP1, PYM1, MTFP1, SLC10A3, SYNCRIP, KIAA1586, DCLRE1C, RNF213, CHST15, GTSE1, TIGD1, TAGLN, MXD1, SMC4, MTRFR, GPAT2, IL24, CCDC69, PCOLCE2, LRP8, MAP3K8, RGCC, RO60, KIF2C, MNX1, CAPS, POLA1, CD244, RAMP1, PRPSAP1, SLF2, REM1, HSPB3, TIPIN, POLE2, DIAPH3, GEN1, TRIM27, UBE2S, SOX8, TUBE1, BTBD3, CDK4, TUG1, USP53, SHCBP1, SLC25A27, SLC4A1AP, TDRD6, YPEL2, DZIP3, METTL1, PLK4, TLX2, GPSM2, TAS1R1, BRCA1, SYT7, ZBTB7A, SKA1, FKBP4, DNAJB6, TRIP13, HP1BP3, CSE1L, FLAD1, PIGW, SPC25, CDC25C, IFITM10, GIT2, DTNBP1, SRD5A1, OGT, CCDC85C, ARVCF, KNL1, RBL1, B3GNT4, RUBCNL, F8A2, FRMD3, CDC6, RASL11A, PLIN2, PTPN9, PKN3, FANCB, NAV2, CEP76, NUAK2, CDCA7, HMMR, AKAP13, ID3, NBPF14, MSRB2, KMT5C, PARP2, DUSP4, NUP43, FN3KRP, THSD1, ZNF699, MIS18BP1, SUCLG2, POLD3, ARHGAP11A, BIVM, APLN, PNLIPRP3, STAG1, TGIF1, SLC7A8, DYNC2I2, KPNA3, FRS3, COL23A1, RRM1, CTNND1, KHDC4, EZR, DEPDC1B, MYZAP, DOK3, TSN, H2AC18, SMIM7, FGF11, CDKL5, CEMIP, KLHL28, VPS37C, CHAF1B, KCNS2, VCL, ID2, TMSB15A, GLDC, MMP9, PRKD2, HMOX1, EDNRA, CYP26B1, MPHOSPH9, ZNF407, DAW1, GRK6, EBF3, CCNG2, CKS1B, BAIAP2, POC1A, EDNRB, CDC25B, CREM, RHNO1, NEMP1, FAM43B, DNAAF19, SMARCB1, AP4B1, CLMN, RSBN1, EBF4, CEBPA, BRCA2, GPRASP1, FAM222A, FOSL2, PRKAR2B, ZNF184, RSAD2, TMEM106A, ACKR3, FAM111A, NCAM1, MAP2K6, HSD17B11, SERTAD4, ZNF547, SYBU, NCAPG, NEDD1, KBTBD2, PELI1, EME1, POLE, TIMP3, ODF2, CLIC6, SEC62, TFDP1, TOPBP1, ABHD17C, CCDC14, ASIP, NDE1, H1-0, ORC6, ENOSF1, MCM2, DGAT2, PRL, UBQLNL, DAPK2, MAD2L1, NFIC, ITPR1, CNGA3, RCAN1, LXN, MRE11, NCAPG2, TCP11, ATL2, DTL, STMN1, TSG101, OTUD1, WDR76, HSD17B2, PRR16, VEGFC, ICMT, PEX6, EGR3, C1QTNF4, LSM8, HLA-DOA, DENND11, TRIB2, CLDN4, TUBA1B, SLC2A1, DET1, RACGAP1, SYNDIG1, FBLIM1, NOTCH3, KLF11, PGM1, RAD54B, IL1B, FOXD4, XRCC3, CAMKK1, PCNA, PTTG2, ACD, TUBA3C, PODXL, ZNF148, NR4A1, CXCL12, H4C8, CIMIP6, RPA3, SKIL, TMT1A, ZBED5, MZT1, CDR2, TIAL1, NMNAT2, NPR3, NOP16, TUBA1A, GNG4, ZNF217, HEMK1, UBAP2, PIGZ, REEP4, ZNF594, SLC23A3, CENPU, FSTL3, CCDC88A, GMEB1, MCM7, GCNT2, PASK, ADGRL2, DCTN6, MIMS2, ZNF615, AKAP19, SLC7A11, IGF1R, ZNF593, ANP32B, OAS1, SLC7A6, HS1BP3, IL20RA, SP4, C16orf95, OASL, RGS3, ZNF701, TMEM100, HAUS5, HOXA9, CDKN2AIP, MYLK2, KIF23, TRNP1, NRGN, ADAM19, TTK, AP3B2, CCN2, CD248, THBD, HERPUD2, ANKRD10, TAS2R45, ALDOC, PSAT1, SAP30BP, AGFG1, AP2B1, TRAIP, MBD1, PLXDC2, ECT2, RNPC3, PPCS, H4C13, KLF4, SLC7A2, C5orf34, PABPC5, PDK4, RERE, AFMID, ZNF281, CLK4, RBFOX2, TRIM13, SHISA3, TIAM2, CASP6, CDK5RAP2, NCAPH, KMO, IRX6, XRCC4, CRIP1, NKD2, JAK3, ETV5, WDR33, MXRA8, RBMXL2, CIZ1, ASPHD2, HSPB7, ZNF671, SOX6, DKK1, CILP2, DIDO1, ORC3, EAF2, H4C3, TBX3, KDM7A, PITPNM2, POLA2, H4C12, PPP2R3B, UTS2B, PCLAF, GJC1, ARL6IP1, IL18BP, CEP135, FAM76B, SCAPER, IQGAP3, SPTBN1, PATJ, DYNLL1, LAMA3, SKP2, CDC20, MAD1L1, COL4A1, UBL3, GINS4, A1CF, BGN, ABHD3, ZNF587, MBD4, GRPEL1, PTP4A1, NOG, CSGALNACT1, PRR11, PIK3CD, PLK1, IL23A, ATN1, EEF1AKMT2, RAB3A, AURKB, TCAF1, DCAF16, ARMC8, SLC6A15, DIO3, SPAG5, FAN1
